Source: Rummagene, which extracts columns of genes from supplementary tables. Genes are given as human symbols even where the study used another organism, and not in the table's order.

Genes (21): ABL1, ANKRD26, APC, ARID1A, ARID1B, ARID2, ASXL1, ATM, ATRX, B2M, BCL10, BCL2, BCL6, BCOR, BCORL1, BIRC3, BLM, BRAF, BRCA1, BRCA2, BRIP1
Column: CNCR-131-e70166-s001.docx-2-ABCB1

Genes (21): BTK, CALR, CARD11, CBL, CBLB, CCND1, CCND3, CD28, CD58, CD79A, CD79B, CDKN2A, CDKN2B, CEBPA, CHD8, CIITA, CREBBP, CSF1R, CSF3R, CTCF, CUX1
Column: CNCR-131-e70166-s001.docx-2-BTG1

Genes (21): DDX41, DNM2, DNMT3A, EED, EGFR, EP300, ETV6, EZH2, FAS, FAT1, FBXO11, FBXW7, FLT3, FOXO1, GATA1, GATA2, GNA13, GNAS, HRAS, ID3, IDH1
Column: CNCR-131-e70166-s001.docx-2-CXCR4

Genes (21): IKZF1, IKZF2, IKZF3, IL7R, IRF4, IRF8, ITPKB, JAK1, JAK2, JAK3, KDM6A, KIT, KMT2A, KMT2B, KMT2C, KMT2D, KRAS, LMO2, LYN, MAP2K1, MCL1
Column: CNCR-131-e70166-s001.docx-2-IDH2

Genes (21): MFHAS1, MPL, MTOR, MYC, MYD88, NF1, NOTCH1, NOTCH2, NPM1, NRAS, NT5C2, PALB2, PAX5, PDGFRA, PDGFRB, PHF6, PIK3CA, PIK3CD, PIM1, PLCG2, PPM1D
Column: CNCR-131-e70166-s001.docx-2-MEF2B

Genes (21): PRF1, PTEN, PTPN11, RAD21, RELN, RHOA, RUNX1, SBDS, SETBP1, SETD2, SF3B1, SGK1, SH2B3, SMC1A, SMC3, SOCS1, SRP72, SRSF2, STAG2, STAT3, STAT5B
Column: CNCR-131-e70166-s001.docx-2-PRDM1

Genes (18): NSD2, SUZ12, SYK, TAL1, TCF3, TERT, TET2, TNFAIP3, TNFRSF14, TP53, TPMT, TRAF3, U2AF1, VHL, WT1, XPO1, ZAP70, ZRSR2
Column: CNCR-131-e70166-s001.docx-2-STAT6

Paper: PMC12592837
